Gene lists read by software from the paper's tables and supplementary files (Rummagene). Names were converted to human gene symbols, whatever the organism studied; row order is not kept.

Genes (1715): A1BG, AASDHPPT, AATF, ABCB7, ABCD3, ABCF3, ABHD13, ABHD17B, ABI1, ABRACL, ABT1, ABTB1, ACAA1, ACAP2, ACAT2, ACIN1, ACO2, ACP5, ACSL3, ACSM3, ACSS1, ACTB, ACTR2, ADAM19, ADAM28, ADAR, ADGRE5, ADI1, ADISSP, ADPGK, ADPRM, ADPRS, AEBP2, AFF3, AFF4, AGO2, AGPAT2, AHCYL1, AHNAK, AHSA1, AIG1, AIMP1, AKAP13, AKAP9, AKIRIN1, AKIRIN2, AKR7A2, ALDH2, ALDOA, AMD1, AMFR, AMZ2, ANAPC1, ANAPC11, ANKH, ANKRD11, ANKRD36, ANKRD36B, ANKRD39, ANKRD44, ANTKMT, ANXA2, ANXA4, AP1G2, AP1S2, AP2B1, AP5M1, APBB1IP, APH1B, APLP2, APOL3, APP, ARAP2, AREG, ARF3, ARFGEF1, ARHGAP1, ARHGAP24, ARHGAP30, ARHGEF1, ARHGEF2, ARHGEF9, ARID1B, ARID4B, ARID5B, ARL16, ARL2BP, ARL4A, ARMC1, ARMC8, ARPC1B, ARPC5L, ARRDC2, ASB1, ASCC2, ASH1L, ASL, ASMTL, ASXL1, ATF1, ATF5, ATF7IP, ATF7IP2, ATG101, ATG12, ATG3, ATG5, ATIC, ATM, ATOSA, ATOX1, ATP13A1, ATP1B3, ATP2A3, ATP2B1, ATP6V0B, ATP6V1E1, ATP6V1H, ATXN2, AUP1, AUTS2, AVL9, B3GAT3, B3GNT2, B4GALT1, B9D2, BACC1, BACE2, BACH2, BAG2, BAG5, BANK1, BANP, BATF, BAZ1B, BAZ2A, BCAP29, BCAS2, BCAS4, BCCIP, BCKDK, BCL10, BCL2A1, BCL7A, BCL7B, BCLAF1, BDP1, BET1, BEX2, BFAR, BIRC2, BIRC3, BLCAP, BLOC1S2, BMS1, BOD1, BOD1L1, BORCS5, BORCS6, BORCS7, BPTF, BRAF, BRD10, BRD2, BRD4, BRD7, BSDC1, BST2, BTBD10, BTG1, BTK, BTN3A1, BTN3A2, C12orf42, C18orf32, C1GALT1, C1orf162, C1orf35, C1orf52, C21orf91, C22orf39, C2orf69, C3orf38, C6orf62, C8orf33, C9orf78, CA11, CA2, CABIN1, CACYBP, CALM3, CAMK1D, CAMK2D, CAMK2G, CANX, CAP1, CAPN2, CARD16, CARD8, CARHSP1, CASP2, CASP3, CASP8, CASP8AP2, CAST, CBL, CBLL1, CBR1, CBX1, CBX5, CCDC107, CCDC12, CCDC124, CCDC167, CCDC174, CCDC186, CCDC47, CCDC50, CCDC88B, CCND3, CCNG2, CCNH, CCNK, CCNT2, CCR7, CCT5, CCT6A, CCT7, CD164, CD180, CD19, CD200, CD22, CD24, CD27, CD2AP, CD2BP2, CD37, CD46, CD59, CD68, CD70, CD72, CD74, CD79A, CD83, CDC42EP3, CDC42SE1, CDC5L, CDC73, CDCA7L, CDK11B, CDK13, CDK2AP2, CDK6, CDKN2AIP, CDKN2D, CDPF1, CDS2, CDV3, CEBPB, CEBPG, CEP20, CEP350, CERT1, CES2, CETN2, CFAP410, CFAP97, CFLAR, CHCHD1, CHCHD5, CHD2, CHD6, CHD7, CHD9, CHI3L2, CHID1, CHMP2B, CHMP5, CHMP7, CHORDC1, CHTOP, CHURC1, CIAO2A, CIAO3, CIAPIN1, CIITA, CIMAP1B, CISD1, CISD3, CITED2, CKS1B, CLASRP, CLDND1, CLEC2D, CLIC1, CLIC4, CLINT1, CLK1, CLK3, CLK4, CLMB, CLN5, CLNS1A, CLTB, CMC2, CMSS1, CMTR2, CNIH1, CNIH4, CNN2, CNN3, CNOT6L, CNPPD1, CNR2, CNTRL, COA5, COA6, COASY, COCH, COG2, COMMD4, COMMD8, COPA, COPS8, COQ5, COTL1, COX7B, COX7C, CPEB4, CPSF6, CRBN, CREBZF, CREM, CRIP1, CRLF3, CRTAP, CRYZL1, CSNK1D, CSTB, CTBP1, CTBS, CTCF, CTDSP1, CTDSPL2, CTNNA1, CTNNB1, CTNNBL1, CTSB, CTSD, CUX1, CWC22, CWC25, CWC27, CWF19L2, CXCR5, CYB5B, CYB5R3, CYB5R4, CYBB, CYFIP2, CYLD, CYP20A1, CYTH2, CYTH4, CYTIP, DAAM1, DAP, DAPK3, DAPP1, DARS1, DBI, DBP, DCAF11, DCAF13, DCP1A, DCP2, DCTN3, DDIT3, DDX10, DDX17, DDX18, DDX19B, DDX24, DDX27, DDX3X, DDX42, DDX59, DDX6, DEGS1, DEMA1, DENND10, DENND1C, DENND2D, DESI2, DGKD, DHPS, DHTKD1, DHX29, DIMT1, DIP2B, DKC1, DLD, DMAP1, DNAAF2, DNAJA1, DNAJA2, DNAJA3, DNAJB1, DNAJB2, DNAJB4, DNAJB6, DNAJB9, DNAJC10, DNAJC17, DNAJC2, DNAJC21, DNAJC3, DNAJC30, DNAJC4, DNAJC9, DNTTIP2, DOCK11, DOCK8, DOHH, DOK1, DOP1B, DPH3, DPH5, DSE, DSTN, DTD1, DTWD1, DUS2, DUSP1, DUSP2, DUSP22, DUSP6, DYM, DYNC2I2, DYNLL2, DYNLRB1, DYNLT1, E2F4, EAPP, EBAG9, EBF1, EBNA1BP2, EBP, EBPL, ECHDC1, ECHS1, ECSIT, EEA1, EEIG1, EFCAB14, EFHC1, EFNA4, EGLN1, EGR1, EHD1, EIF1AY, EIF1B, EIF2AK2, EIF2B2, EIF4EBP1, EIF4G2, EIF4G3, EIF5B, EIF6, ELP2, ELP5, EMC3, EML4, EMP3, ENDOV, ENY2, EPB41, EPB41L2, EPSTI1, ERAP2, ERCC1, ERGIC2, ERICH1, ERLEC1, ERO1B, ERP29, ESD, ETHE1, ETS1, EVI2B, EXOG, EXOSC3, EXOSC9, EZH1, EZR, FAABTP, FAAP20, FABP5, FADS3, FAM110A, FAM111A, FAM120AOS, FAM133B, FAM162A, FAM177B, FAM219B, FANCF, FARSB, FBL, FBXL15, FBXO28, FBXO8, FCGRT, FCHO1, FCMR, FCRL1, FGL2, FHIT, FIBP, FKBP2, FKBP3, FLAD1, FLNA, FLOT1, FLOT2, FLYWCH2, FNBP1, FOSB, FOXJ3, FOXN3, FOXP1, FPGS, FRYL, FTH1, FTL, FUBP1, FUOM, FYRD1, FYTTD1, GALT, GAPDH, GAPT, GARRE1, GCC2, GCFC2, GEMIN7, GFER, GGA1, GGA2, GGPS1, GLB1, GLS, GLTP, GLYR1, GMFG, GNAS, GNB5, GNG2, GNL2, GNPTG, GOLGA8B, GOLT1B, GORASP2, GOT2, GPALPP1, GPATCH4, GPATCH8, GPBP1L1, GPCPD1, GPR18, GPR183, GPX4, GRINA, GRK6, GRWD1, GSTK1, GSTP1, GTF2B, GTF2F1, GTF2F2, GTF2I, GTF3C5, GUCD1, H1-10, H1-2, H1-3, H2AC6, H2AJ, HACD4, HADH, HADHB, HARS1, HBP1, HBS1L, HDAC3, HDAC9, HDHD3, HDIP1, HDLBP, HEBP1, HEBP2, HELB, HELLS, HERC1, HERPUD1, HES1, HEXA, HEXB, HEXD, HGS, HHEX, HIBADH, HIBCH, HIF1AN, HINT1, HINT2, HINT3, HIP1R, HLA-A, HLA-B, HLA-C, HLA-DOA, HLA-DPB1, HLA-DQA2, HLA-DQB1, HM13, HMCES, HMG20B, HMGN3, HMOX1, HMOX2, HNRNPDL, HNRNPH1, HNRNPM, HNRNPUL1, HP1BP3, HPCAL1, HSD17B12, HSD17B8, HSF1, HSH2D, HSP90AA1, HSP90AB1, HSP90B1, HSPA1A, HSPA1B, HSPA8, HSPB1, HSPD1, HSPE1, HSPH1, HTATSF1, HUS1, HVCN1, HYCC1, IBTK, ICAM2, ICE2, ICOSLG, IDH3A, IDI1, IDS, IER2, IER5, IFI6, IFITM2, IFITM3, IFNAR1, IFNAR2, IFNGR1, IFNGR2, IFT20, IFT43, IK, IKZF1, IKZF3, IL16, IL27RA, IL6ST, ILKAP, IMPDH2, ING3, INO80, INO80E, INSIG2, INTS10, INTS6, INTS8, IP6K2, IQGAP1, IRAK4, IRF1, IRF2BP2, IRF7, ISG15, ITFG1, ITFG2, ITGAE, ITGB1, ITGB1BP1, ITGB3BP, ITGB7, IVNS1ABP, JAGN1, JAK1, JAK3, JCHAIN, JKAMP, JMJD1C, JUN, KANSL1, KARS1, KAT2A, KAT6A, KCNAB2, KCNN4, KDELR1, KDM4C, KDM5A, KIAA1143, KIF5B, KIF9, KLF10, KLF12, KLF2, KLF6, KLHDC2, KLHDC3, KLHL12, KLHL28, KLHL5, KMO, KMT2C, KNOP1, KPNA6, KRAS, KRR1, KRTCAP2, KTN1, KYNU, LACTB2, LAGE3, LAIR1, LAMP2, LBH, LBR, LEMD2, LENG1, LENG8, LGALS1, LGALS9, LGMN, LHPP, LIAS, LILRB1, LIMD1, LIMS1, LMAN1, LPAR5, LPCAT1, LRCH3, LRRC47, LRRC57, LRRC59, LRRFIP1, LSM2, LSM3, LSM7, LST1, LTB, LTBP3, LUC7L, LY86, LY9, LY96, LYN, LYPLA2, LYRM1, LYRM2, LYRM4, LYRM7, LYRM9, LYSET, LYSMD2, MACROH2A1, MAD1L1, MAD2L2, MAGEF1, MALSU1, MAML2, MANBA, MAP2K3, MAP3K1, MAP3K11, MAP3K13, MAP4K4, MAP7D3, MAPK1, MAPKAP1, MAPRE1, MARCKS, MBP, MCFD2, MCM5, MCPH1, MCTP2, MDH1, MEA1, MECP2, MED11, MED19, MED21, MED28, MED30, MED31, METTL21A, MFNG, MGAT4A, MGAT5, MGME1, MGST3, MIA3, MICAL3, MIEN1, MIF, MIF4GD, MIIP, MIMS1, MIOS, MIS18BP1, MIX23, MKKS, MKLN1, MKNK2, MLEC, MNDA, MOAP1, MOB3A, MOB4, MPC2, MPHOSPH10, MPRIP, MPV17L2, MPZL1, MR1, MRFAP1, MRFAP1L1, MRPL18, MRPL33, MRPL34, MRPL36, MRPL39, MRPL44, MRPL45, MRPL47, MRPL49, MRPL50, MRPL53, MRPS18B, MRPS31, MRPS33, MRPS5, MRPS6, MRTO4, MS4A7, MSH3, MSL2, MT-ATP6, MT-CO3, MT-CYB, MT-ND1, MT-ND2, MT-ND3, MT-ND4, MT1F, MT1X, MT2A, MTDH, MTERF4, MTHFD2L, MTIF3, MTMR4, MTMR6, MTSS1, MVB12A, MX1, MYC, MYCBP, MYCBP2, MYL12A, MYL6, MYLIP, MYO1G, MZT1, MZT2A, NAA25, NAA30, NAAA, NABP1, NADSYN1, NAGK, NAMPT, NANS, NAPA, NARF, NARS1, NBAS, NBN, NCBP2AS2, NCF4, NCLN, NCOA4, NCR3, NCSTN, NDE1, NDUFA10, NDUFAB1, NDUFAF1, NDUFAF2, NDUFAF4, NDUFC1, NDUFV1, NDUFV3, NECAP1, NECAP2, NEDD9, NELFCD, NELFE, NEU1, NFAT5, NFATC1, NFATC2IP, NFATC3, NFE2L2, NFKBIA, NFKBIZ, NFYB, NFYC, NHERF1, NHLRC3, NIN, NIT2, NLRP1, NMD3, NOL8, NOLC1, NR3C1, NRBF2, NRBP1, NRDC, NRM, NSFL1C, NSMCE3, NSMCE4A, NSRP1, NSUN5, NT5E, NUCB1, NUCKS1, NUCLEOLIN, NUDCD3, NUDT16L1, NUDT2, NUDT9, NUP107, NUP160, NUP214, NUP37, NUP58, NUP88, NXF1, NXT1, OAT, OCIAD2, ODC1, OGFOD3, OGFR, OGG1, OMA1, OPA1, ORAI1, ORAI3, ORC4, OSBPL10, OSBPL8, OSBPL9, OSER1, OSTC, OSTM1, OTUD1, OXR1, P2RY10, P2RY14, P2RY8, P3H1, P4HA1, P4HB, PABIR1, PACC1, PAFAH1B1, PAFAH1B2, PAK2, PANK2, PARL, PARP14, PARP8, PARVG, PATL2, PAWR, PAX5, PBXIP1, PCBD1, PCBP1, PCF11, PCGF5, PCID2, PCIF1, PCMT1, PDCD2, PDCD7, PDE4B, PDLIM2, PDRG1, PEA15, PEBP1, PECAM1, PEPD, PES1, PEX1, PEX16, PEX3, PGLS, PHACTR1, PHB1, PHC3, PHF1, PHF20L1, PHF21A, PHF5A, PHF6, PHPT1, PHTF2, PHYKPL, PIAS1, PICALM, PIGC, PIM2, PIM3, PIN4, PIP5K1A, PITHD1, PJA2, PKHD1L1, PKIG, PKM, PKN1, PLAAT3, PLD3, PLD4, PLEKHA2, PLEKHF2, PLGRKT, PLIN2, PLP2, PLPP5, PLRG1, PLSCR1, PMAIP1, PMPCB, PNN, PNO1, POLDIP3, POLE3, POLE4, POLM, POLR2A, POLR2C, POLR2D, POLR2M, POP5, POP7, POU2AF1, PPIB, PPID, PPIE, PPIG, PPM1B, PPP1CC, PPP1R12A, PPP1R14B, PPP1R15A, PPP1R15B, PPP1R21, PPP1R35, PPP1R3E, PPP2R5E, PPP3CA, PPP4R3B, PRDM2, PRDX3, PRDX4, PRELID3B, PRKRA, PRMT2, PRNP, PRPF38B, PRPF8, PRPS1, PRR3, PRR7, PRRC2B, PSD4, PSMA3, PSMB1, PSMB10, PSMB4, PSMB6, PSMC2, PSMC5, PSMD14, PSME3, PSME3IP1, PSPC1, PTDSS1, PTER, PTMA, PTP4A1, PTPN4, PTPN7, PUM1, PURA, PWP1, PXK, PYCARD, PYCR2, QDPR, QRSL1, R3HDM2, RAB11B, RAB18, RAB1B, RAB21, RAB22A, RAB28, RAB30, RAB37, RAB3GAP1, RAB3GAP2, RAB5A, RAB8A, RABAC1, RABEP1, RABEP2, RABGGTB, RAC1, RALBP1, RALY, RANBP2, RANGRF, RASGEF1B, RASSF5, RASSF7, RB1, RB1CC1, RBBP4, RBL2, RBM17, RBM25, RBM26, RBM38, RBM42, RBM5, RBM6, RBM7, RBMX, RBPJ, RCC1, RCSD1, REL, RERE, RESF1, REV3L, REXO2, RFC2, RGS1, RGS10, RGS19, RGS2, RHBDF2, RHEB, RHOB, RHOH, RHOT2, RIC3, RIC8A, RIF1, RIGI, RILPL2, RNASEK, RNF11, RNF113A, RNF138, RNF168, RNF169, RNF19A, RNF2, RNF213, RNF4, RNF41, RNF44, RNGTT, RNMT, RNPEPL1, RO60, ROCK1, RPA3, RPF1, RPIA, RPL10, RPL13, RPL18A, RPL22L1, RPL7L1, RPL8, RPLP0, RPLP1, RPN1, RPN2, RPP21, RPP38, RPRD1A, RPRD1B, RPRD2, RPS10, RPS12, RPS14, RPS18, RPS19, RPS19BP1, RPS29, RPS6, RPS6KA5, RPS8, RPSA, RRAGC, RRBP1, RRP8, RSF1, RSL24D1, RTN4, RUNX3, RWDD1, RWDD4, RYBP, S100A11, S100A6, S100PBP, S1PR1, SACM1L, SAE1, SAFB2, SAMD8, SAMM50, SAMSN1, SAR1A, SART1, SART3, SCAF4, SCAI, SCAMP2, SCIMP, SCYL1, SDF2, SDF2L1, SDF4, SDHAF3, SDHC, SDHD, SDR39U1, SEC11C, SEC13, SEC14L1, SEC22B, SEC23A, SEC61A1, SEC61B, SEC63, SECISBP2, SECISBP2L, SEL1L3, SELL, SEMA4B, SENP5, SEPHS2, SERF2, SERP1, SERPINB9, SERPINI1, SERTAD1, SERTAD3, SETBP1, SETD5, SETX, SF3A2, SF3B4, SF3B5, SF3B6, SFPQ, SFSWAP, SFXN1, SGTA, SH2D3A, SH3BGRL3, SH3BP5, SH3KBP1, SHARPIN, SHFL, SIPA1, SIPA1L1, SIPA1L3, SKIC8, SKIL, SLAMF6, SLBP, SLC25A11, SLC25A3, SLC25A36, SLC25A45, SLC2A1, SLC2A3, SLC33A1, SLC35A4, SLC35H1, SLC36A4, SLC38A1, SLC38A2, SLC39A1, SLC39A10, SLC44A2, SLC75A1, SLC7A7, SLF2, SLU7, SMAD2, SMAD3, SMAGP, SMAP1, SMARCA2, SMARCB1, SMARCC1, SMC1A, SMC6, SMIM15, SMNDC1, SMPD4, SMU1, SNAPC5, SND1, SNRNP27, SNRPC, SNRPN, SNW1, SNX20, SNX22, SNX9, SOD1, SOD2, SP1, SP140, SP140L, SP3, SPCS1, SPEN, SPG21, SPI1, SPIB, SPIDR, SPOCK2, SPOP, SPOPL, SPPL2A, SQSTM1, SREK1, SRFBP1, SRGN, SRP72, SRPK1, SRPK2, SRRM2, SRSF1, SRSF6, SRSF7, SSBP1, SSBP4, SSR1, SSR4, SSRP1, SSU72, ST13, ST6GAL1, ST6GALNAC4, ST8SIA4, STAG3, STARD7, STAT3, STIM1, STIM2, STIP1, STK17A, STK24, STRADA, STT3A, STX16, STX4, STX7, STXBP2, SUCLG1, SUMF2, SUPT16H, SUPT20H, SURF1, SVBP, SYAP1, SYK, SYS1, SZRD1, TACC1, TAF1D, TAF3, TAF4B, TAGAP, TALDO1, TAP1, TARDBP, TASOR, TATDN3, TAX1BP1, TBC1D1, TBC1D10C, TBC1D15, TBC1D22A, TBCC, TCEA2, TCEAL4, TCERG1, TCIRG1, TCTN3, TDP2, TEX264, TFDP2, TGFB1, TGIF1, TGS1, THAP2, THAP5, THEM4, THOC3, THOC7, THUMPD1, THYN1, TIA1, TIAL1, TIFA, TIMCC, TIMM10, TIMM13, TIMM22, TIMM8B, TIMM9, TIPIN, TLE3, TM2D1, TM2D2, TM2D3, TMBIM1, TMC8, TMCO1, TMED10, TMED4, TMED8, TMEM101, TMEM106C, TMEM109, TMEM123, TMEM138, TMEM154, TMEM167A, TMEM170A, TMEM179B, TMEM205, TMEM208, TMEM216, TMEM243, TMEM248, TMEM259, TMEM263, TMEM38B, TMEM41B, TMEM70, TMEM80, TMEM87A, TMEM9B, TMOD3, TMPO, TMSB4X, TMX1, TMX3, TNFAIP8, TNFRSF17, TNIP2, TNKS, TOB2, TOP2B, TOPORS, TOR3A, TOX4, TP53I13, TPM4, TPP1, TPST2, TPT1, TRABD, TRAF3, TRAF4, TRAP1, TRAPPC10, TRAPPC2L, TRAPPC4, TRIAP1, TRIM13, TRIM28, TRIM44, TRIM56, TRIM8, TRIP11, TRMT13, TRNAU1AP, TRPM7, TRPT1, TSC22D1, TSC22D3, TSEN2, TSEN34, TSFM, TSG101, TSPAN13, TSPAN3, TSPYL2, TTC14, TTC17, TTC19, TTC32, TTC33, TTC39C, TTC9C, TTF1, TUBA1C, TUBB, TUSC2, TWF1, TXN, TXNDC11, TXNDC12, TXNDC15, TXNDC17, TYMP, TYW3, U2SURP, UBA3, UBA5, UBALD2, UBAP2L, UBB, UBE2G2, UBE2J1, UBE2S, UBE2V2, UBE2W, UBE3A, UBE4B, UBL7, UBLCP1, UBQLN1, UFL1, UGCG, UGP2, UIMC1, UNC13D, UNC50, UNC93B1, UPF3B, UQCC3, UQCC4, UQCC5, UQCR10, UQCRC2, UQCRFS1, URI1, URM1, UROS, USE1, USP1, USP3, USP33, USP6NL, UTP18, UTP6, UTY, UVRAG, UXT, VAMP8, VASP, VBP1, VCF1, VCPKMT, VGLL4, VMA12, VMA22, VOPP1, VPREB3, VPS13C, VPS29, VPS37B, VPS8, VRK1, VRK3, VTI1B, WAS, WBP4, WDFY2, WDFY4, WDR13, WDR46, WDR54, WDR6, WDR70, WDR73, WDR82, WHAMM, WIPF1, WNK1, XAF1, XPC, XPNPEP1, XPO1, XRCC5, XRN2, XRRA1, YAF2, YBEY, YEATS4, YIPF6, YJU2B, YME1L1, YPEL5, YWHAB, YWHAG, YWHAQ, ZBED5, ZBP1, ZBTB43, ZC3H12A, ZC3HAV1, ZCCHC8, ZCCHC9, ZCRB1, ZDHHC12, ZDHHC6, ZEB2, ZFAND2B, ZFP36, ZFP36L1, ZFP36L2, ZFR, ZKSCAN1, ZMAT5, ZMYM2, ZNF101, ZNF107, ZNF148, ZNF207, ZNF22, ZNF226, ZNF24, ZNF264, ZNF267, ZNF273, ZNF276, ZNF292, ZNF302, ZNF322, ZNF326, ZNF331, ZNF397, ZNF428, ZNF439, ZNF511, ZNF639, ZNF672, ZNF680, ZNF706, ZNF736, ZNF75A, ZNF766, ZNF770, ZNF791, ZNF800, ZNF821, ZNF830, ZNF92, ZNG1A, ZNHIT1, ZPR1
Column: DataSheet_3.csv--Supplementary_Table_3_DEGs_-_BC_DTWD1
Caption: B cell subpopulations showed a large number of differentially expressed genes (DEGs) (Supplementary Tables 1–**3**)  Click here for additional data file

Genes (1107): A1BG, ABCB9, ABHD14B, ABHD5, ACADVL, ACOT13, ACTB, ACTG1, ADAR, ADD3, AFTPH, AGTRAP, AHI1, AHNAK, AIDA, AIFM1, AIG1, AIP, AK2, AKAP13, AKAP9, ALDH6A1, ALOX5AP, ANAPC1, ANAPC11, ANAPC5, ANKRA2, ANKRD10, ANKRD28, ANKRD49, ANP32B, ANTKMT, ANXA11, ANXA2, ANXA6, ANXA7, AP2A2, AP2B1, AP3D1, AP3S1, APEX1, APOL6, APOM, APRT, ARF3, ARFGAP2, ARGLU1, ARHGAP4, ARHGAP5, ARHGDIB, ARID1B, ARID4B, ARID5B, ARL1, ARL14EP, ARL4A, ARL4C, ARL6IP5, ARL6IP6, ARL8A, ARMC10, ARMCX3, ARMCX6, ARPC3, ARPC5L, ARPP19, ARRDC1, ASAH1, ASS1, ATF4, ATF7IP, ATG101, ATG4A, ATL3, ATM, ATOX1, ATP2B1, ATP6AP1, ATP6AP2, ATP6V0D1, ATP6V0E1, ATP6V1D, ATRAID, ATRX, AURKAIP1, B4GALT3, BAZ1B, BBX, BCAP31, BCAS2, BCL10, BCL2, BCL3, BCL7C, BCLAF1, BDP1, BIRC3, BIRC6, BKGD, BLK, BLNK, BLVRB, BNIP3, BOD1L1, BRD2, BRK1, BTD, BTF3, BTG2, BTG3, BTN3A2, BUD31, C1D, C6orf62, CALM1, CALM2, CANX, CAPG, CAPRIN1, CAPZA1, CASP3, CASP4, CASP8, CAT, CBR1, CBX3, CBX7, CCAR1, CCDC12, CCDC85B, CCNC, CCND2, CCNG2, CCNK, CCNL1, CCNT2, CD37, CD38, CD47, CD48, CD59, CD63, CD69, CD79A, CD99, CDC26, CDC73, CDK12, CDK2AP2, CDK5RAP3, CEBPZ, CEBPZOS, CERT1, CES2, CETN2, CFAP410, CFAP68, CFDP1, CFL2, CFLAR, CHCHD10, CHCHD2, CHD2, CHMP4B, CHORDC1, CIAO2A, CIAO2B, CIAPIN1, CIRBP, CISD1, CISD3, CLIC1, CLIC4, CLPX, CLTC, CNIH1, CNN2, CNOT2, CNOT3, CNPY2, COMMD1, COMMD3, COPE, COPS2, COPS6, COQ9, CORO1B, COX11, COX17, COX20, COX5A, COX6B1, COX7A2, COX7B, COX7C, CPEB4, CPNE1, CRAT, CRELD2, CSK, CSNK1A1, CST3, CTBS, CTDSP1, CTSH, CTSS, CTSZ, CUL5, CWF19L2, CXCR4, CXXC5, CYB561A3, CYB5A, CYCS, CYTH2, DAAM1, DAB2, DAPK3, DAZAP2, DCAF6, DCAF7, DCTN6, DDIT3, DDOST, DDX17, DDX23, DDX24, DDX3X, DDX46, DDX5, DDX6, DECR1, DEGS1, DERL2, DERL3, DGUOK, DHX29, DHX40, DKC1, DNAJA1, DNAJB1, DNAJB2, DNAJB9, DNAJC1, DNAJC10, DNAJC19, DNAJC7, DNASE2, DNMT1, DNTTIP1, DPAGT1, DRAM2, DUT, DYM, EBNA1BP2, ECHDC1, ECHS1, EEF1A1, EIF1, EIF1AX, EIF3D, EIF3F, EIF3I, EIF3J, EIF4A2, EIF5, EIF5A, EIF5B, EIF6, ELF1, ELF2, ELL2, ELOF1, ELOVL5, EMC2, EMC6, EMC7, EMP3, ENDOV, EOLA2, EPM2AIP1, EPS8, ERLEC1, ERN1, ERO1A, ERP29, ERP44, ESD, EVI2B, EXOSC8, EZH1, EZR, FAABTP, FAH, FAM107B, FAM117A, FAM204A, FAM3C, FBP1, FBXL15, FCRLA, FDPS, FDX1, FHIT, FIP1L1, FKBP2, FKBP8, FNDC3B, FOS, FOSB, FRYL, FUS, FUT8, G3BP1, GADD45A, GADD45GIP1, GALNT2, GALT, GAPDH, GATM, GCC2, GDAP2, GET3, GFUS, GGA2, GIT2, GLI4, GLIPR1, GLO1, GLOD4, GLRX, GLUD1, GNAI2, GNAS, GNB2, GNG7, GNL1, GOLGA4, GPANK1, GPATCH8, GPBP1, GPHRB, GPI, GPN3, GPR155, GPSM3, GPX4, GRINA, GRPEL1, GSTO1, GUCD1, GUSB, H1-10, H2BC11, H2BC5, H3-3B, H4C3, HADH, HDDC3, HDGF, HDHD3, HDLBP, HELB, HERC1, HIBADH, HIGD2A, HINT2, HLA-A, HLA-B, HLA-C, HLA-DMA, HLA-DOB, HLA-DPB1, HLA-DQA1, HLA-DQA2, HLA-DQB1, HLA-DRA, HLA-DRB1, HLA-E, HLA-F, HM13, HMCES, HMGB2, HMGN1, HMOX2, HNRNPA2B1, HNRNPA3, HNRNPC, HNRNPD, HNRNPH1, HNRNPK, HNRNPM, HNRNPU, HP1BP3, HPCAL1, HSP90B1, HSPA5, HSPA9, HSPB1, HTRA2, HUWE1, HVCN1, HYI, IARS1, ID3, IDH2, IDH3G, IDI1, IER2, IER5, IFI16, IFI27L1, IFI27L2, IFITM2, IFNAR2, IFT20, IFT57, IKZF1, IL10RA, IL27RA, IMMP2L, INO80, INSR, IPO7, IQGAP1, IRAG2, IRAK4, IRF1, ISCU, ISG20, ITGAE, ITGB1, IVD, JMJD1C, JSRP1, JUN, JUNB, JUND, KAT5, KDSR, KIAA1143, KIF3A, KIFAP3, KLF2, KLF6, KLHL24, KLHL5, KMT2E, KRTCAP2, KTN1, LAMTOR1, LAPTM4A, LBH, LBR, LETM1, LIPA, LITAF, LLPH, LMAN1, LMAN2, LMO4, LRP10, LRPAP1, LRRFIP1, LSM10, LSM14A, LSM4, LYAR, LYPLAL1, LYRM2, LYRM4, LYST, LZTR1, MACF1, MAEA, MAGED2, MAN1A1, MAN2C1, MANBA, MANF, MAST4, MBD4, MBTPS1, MCL1, MCUR1, MDH1, MDM4, MEF2C, METTL8, MFF, MFN1, MGST3, MICOS13, MIS18BP1, MMADHC, MNAT1, MORF4L1, MORF4L2, MPLKIP, MR1, MRPL16, MRPL23, MRPL24, MRPL27, MRPL36, MRPL47, MRPL51, MRPL55, MRPS14, MRPS2, MRPS26, MRPS31, MRPS34, MRPS5, MRPS7, MSN, MT-ATP6, MT-CO1, MT-CO2, MT-CO3, MT-CYB, MT-ND1, MT-ND2, MT-ND3, MT-ND4, MT-ND4L, MT-ND5, MT1X, MTDH, MVP, MYC, MYCBP2, MYL6B, N4BP2L2, NABP1, NACA, NAP1L1, NAP1L4, NCBP2, NCF1, NCOA3, NCOR1, NDFIP1, NDUFA10, NDUFA13, NDUFA3, NDUFA8, NDUFB4, NDUFB9, NDUFC2, NDUFS1, NDUFS2, NDUFS4, NDUFS8, NDUFV3, NEDD8, NELFE, NENF, NEU1, NFKB2, NFKBIA, NFKBIZ, NFYB, NHLRC3, NIT1, NLRC5, NME6, NMRAL1, NMT1, NOL7, NONO, NOP10, NOPCHAP1, NPAT, NPM1, NQO2, NR1H2, NSD1, NT5C, NT5DC1, NTAN1, NUCLEOLIN, NUDC, NUDT4, NUFIP2, NUP54, NUP98, NXPE3, OAS1, OAZ1, OCEL1, OCIAD2, ODC1, OPA1, ORAI3, OSBPL8, OSGEP, P2RY8, P4HB, PA2G4, PABPC4, PABPN1, PAIP2, PAPOLA, PARK7, PARP1, PATL2, PBXIP1, PCBP2, PCF11, PCMTD1, PCSK1N, PCSK7, PDCD4, PDE4B, PDE7A, PDIA3, PDIA4, PDIA6, PDK1, PDLIM1, PEBP1, PECAM1, PEX1, PFDN2, PFDN5, PFN1, PGLS, PGRMC2, PHC3, PHF1, PHIP, PHKB, PHYKPL, PI4KB, PIGBOS1, PIH1D1, PIM1, PIM2, PJA2, PKN2, PLAC8, PLAG1, PLCG2, PLD3, PLEKHB2, PLEKHO1, PLOD3, PLPP5, PMM1, PMVK, PNISR, PNKP, PNOC, PNRC1, POLK, POLR2K, POLR3K, POMGNT1, POMP, POU2AF1, POU2F2, PPCS, PPP1CA, PPP1R35, PPP2CA, PPP2R2A, PPP3CA, PPP4R3A, PPP6C, PRKCB, PRKCSH, PRKDC, PRKRIP1, PRMT1, PRP4K, PRPF38B, PRPF39, PRRC2C, PSAP, PSIP1, PSMA1, PSMA3, PSMA4, PSMA6, PSMB1, PSMB7, PSMD2, PSMD6, PSMD9, PSME1, PSME3IP1, PSMG4, PTMA, PTMS, PTP4A2, PTP4A3, PTPN2, PTPN6, PTPRC, PUM1, PURA, PYM1, RAB11A, RAB11B, RAB1A, RAB2A, RAB4A, RAB5A, RABGAP1, RABGGTA, RABGGTB, RAC2, RAD23A, RALGAPA1, RALGPS2, RALY, RBBP4, RBM25, RBM3, RBM39, RBM5, RBM6, RBM8A, RBPJ, RCL1, RCSD1, RDH11, RDX, REEP3, RERE, RESF1, REXO4, RGS1, RGS2, RHOB, RHOC, RHOT1, RIC3, RLIG1, RNF113A, RNF114, RNF115, RNF167, RNF181, RNF213, RNF5, RNPS1, RO60, RPL10, RPL13, RPL14, RPL15, RPL18, RPL18A, RPL19, RPL22L1, RPL23, RPL24, RPL26, RPL26L1, RPL27, RPL28, RPL3, RPL30, RPL32, RPL34, RPL35A, RPL36AL, RPL39, RPL4, RPL6, RPL7A, RPL7L1, RPL8, RPL9, RPLP1, RPN2, RPS10, RPS12, RPS13, RPS14, RPS15, RPS15A, RPS16, RPS2, RPS21, RPS23, RPS24, RPS25, RPS27A, RPS27L, RPS28, RPS3, RPS3A, RPS4X, RPS6KB2, RPS7, RPS8, RPS9, RRAS2, RRBP1, RRM1, RRP1B, RSBN1, RSBN1L, RSF1, RSRC2, RSRP1, RTCB, RTN4, RWDD1, SAP30BP, SAT1, SBDS, SCAF1, SCAF11, SCAND1, SCPEP1, SDCBP, SDF2, SDF2L1, SDF4, SDHA, SDHB, SEC14L1, SEC23A, SEC24A, SEC61A1, SEC61B, SEC61G, SEC63, SECISBP2, SECISBP2L, SEL1L, SELL, SEPHS2, SERBP1, SERPINB1, SETD5, SETDB2, SF1, SF3B1, SF3B2, SF3B4, SF3B5, SFPQ, SH3BGRL3, SH3YL1, SIL1, SKAP2, SLC25A3, SLC25A39, SLC33A1, SLC39A3, SLC44A1, SLC66A3, SLU7, SMAP2, SMARCC1, SMDT1, SMIM14, SMPD4, SMPDL3A, SMU1, SNAP23, SNAPC3, SNAPIN, SNRNP25, SNRNP27, SNRNP70, SNRPA1, SNRPB2, SNRPD2, SNRPG, SNX29, SNX6, SOD2, SON, SP100, SP140L, SPAG4, SPAG9, SPATS2, SPCS3, SPG11, SPG21, SPOP, SPTBN1, SPTSSA, SQSTM1, SRGN, SRI, SRM, SRP54, SRP9, SRPRA, SRRM1, SRRM2, SRSF1, SRSF11, SRSF2, SRSF3, SRSF5, SRSF7, SS18, SSBP1, SSNA1, SSPN, SSR2, SSU72, ST6GAL1, STAT3, STK17A, STK17B, STK4, STRBP, STX12, STXBP2, SUDS3, SUMO1, SURF4, SUZ12, SVIP, SYNCRIP, SYNGR1, TAF1D, TAF7, TAGAP, TALDO1, TANK, TAP1, TAPBP, TARDBP, TAX1BP1, TBC1D10C, TBC1D22A, TBC1D7, TBC1D9, TBL1XR1, TCEA1, TCEAL3, TCF25, TDG, TDP2, TECR, TERF2IP, TFAM, TGOLN2, THAP2, THOC2, THRAP3, THUMPD1, TIMM13, TIMM44, TIPRL, TLE5, TM7SF3, TMA16, TMA7, TMBIM4, TMBIM6, TMCO1, TMED10, TMED3, TMED5, TMED7, TMED9, TMEM165, TMEM183A, TMEM184B, TMEM205, TMEM214, TMEM219, TMEM223, TMEM230, TMEM50B, TMEM59, TMEM80, TMF1, TNFRSF13B, TNFRSF17, TNFSF10, TNPO1, TOMM20, TOP1, TOP6BL, TPD52, TPGS1, TPM4, TPMT, TPR, TPT1, TRA2B, TRADD, TRAF3IP3, TRAM1, TRIB1, TRIM13, TRIM69, TRMO, TRMT10C, TRMT112, TSC22D3, TSC22D4, TSEN15, TSLIG1, TSPAN3, TSPO, TST, TTC19, TTC3, TUBA1B, TUFM, TXNDC11, TXNIP, TXNL1, TYMP, U2AF2, U2SURP, UBA52, UBB, UBE2B, UBE2D2, UBE2D3, UBE2I, UBE2V2, UBL3, UBLCP1, UBP1, UBTF, UBXN1, UBXN4, UBXN6, UFC1, UGCG, UGP2, UHMK1, UQCC2, UQCRB, UQCRH, UQCRQ, USF2, USO1, USP11, USP48, USP8, VAMP2, VAMP8, VAV1, VCP, VDAC3, VIM, VMP1, VPS13C, VPS35, VPS36, VPS37B, VPS51, WARS2, WASF2, WDR18, WDR33, WDR55, WDR74, WHR1, WIPF1, XRCC4, YBX1, YIPF3, YIPF4, YPEL3, YTHDC1, YY1, ZBED11, ZBP1, ZBTB20, ZBTB38, ZBTB43, ZC2HC1A, ZC3H15, ZC3H8, ZCCHC7, ZCCHC9, ZCRB1, ZDHHC24, ZFAND5, ZFAND6, ZFP36L1, ZFP36L2, ZFTRAF1, ZKSCAN1, ZMAT2, ZNF148, ZNF428, ZNF429, ZNF518A, ZNF561, ZNF593, ZNF644, ZNF721, ZNF75A, ZNF791, ZNF814, ZNRD2, ZRANB2, ZRSR2
Column: DataSheet_6.csv--Supplementary_Table_6_DEGs_-_PC_IGHG4
Caption: plasma cells exhibited 1850 and 1124 DEGs, respectively (Figure 4H and Supplementary Tables 5, **6**)  Click here for additional data file

Paper: PMC8416254 (part 2 of 3)
